Source: Rummagene, which extracts columns of genes from supplementary tables. Genes are given as human symbols even where the study used another organism, and not in the table's order.

Genes (6): FAS, SERPINE1, IGFBP3, TGFB1, NQO1, SMAD7
Column: 42003_2019_720_MOESM2_ESM.xlsx-15_Fig_6c-Unnamed_1
Caption: Our microarray data set of NQO**1**  Supplementary Data 1

Paper: PMC6941961
